Gene lists read by software from the paper's tables and supplementary files (Rummagene). Names were converted to human gene symbols, whatever the organism studied; row order is not kept.

Genes (17): CCND1 CDKN2A E2F1 E2F2 E2F3 FOXM1 FOXO1 HIF1A MYC MYCN NFE2L2 RB1 RBL1 SREBF1 SREBF2 TBX2 TCF3
Column: v1.xml-Table_3-Gene

Paper: PMC5804348
